Paper: PMC12176387
Source: Rummagene, which extracts columns of genes from supplementary tables. Genes are given as human symbols even where the study used another organism, and not in the table's order.

Column: elife-99849-supp2.xlsx-Sheet1-geneNames; elife-99849-supp3.xlsx-Sheet1-geneNames
Genes (71): LGI1, CCNF, APLP2, NTRK3, SATB2, PLOD2, AP1S2, RAB31, MAFG, TMSB4Y, LMOD3, OS9, ASL, IFI44L, ALDH2, RBBP8, SLC40A1, KREMEN1, PSAP, PPIB, DENND1A, E2F2, GPX3, ZNF300, TPM2, DNAJB11, RFX4, CD9, PLD1, PSG4, APP, CLDN1, EYA1, SULF1, ARK2C, VIM, TRIM58, SLC1A2, TAT, KNG1, NEIL2, ARMCX3, CD3G, C1QTNF3, KCTD10, SLC16A2, NPFFR2, RIT2, TLR5, DMC1, CDK5RAP3, GARNL3, ROBO2, ATF7IP2, NT5DC2, BECN1, KIAA1671, LHX2, BASP1, MORF4L2, RHOBTB3, C1GALT1C1, CA11, FXYD3, PNLIPRP1, FBLN1, PALLD, HSPA5, ZNFX1, RAD51, SMARCA2
